Paper: PMC12052983
Gene lists read by software from the paper's tables and supplementary files (Rummagene). Names were converted to human gene symbols, whatever the organism studied; row order is not kept.

Column: 41598_2025_Article_93021.nxml-Table_1-Candidate_gene
Genes (31): CREB1, ACSF3, NHLRC1, TFAP4, KDM1B, USP3, NEK11, CPNE4, PICALM, PSMD6, PCLAF, SLC24A3, ADAMTS9, TGIF1, CALN1, FBP2, MGAT5, BPIFB1, NTF3, BACH2, TCEA3, BTN1A1, DEK, TRAP1, CCNT1, MITF, METTL4, KCNH3, ECE1, PCP4, HMGN1
